Gene lists read by software from the paper's tables and supplementary files (Rummagene). Names were converted to human gene symbols, whatever the organism studied; row order is not kept.

Genes (926): SCD, HACL1, PSMC4, GATM, MRPL21, RARS1, OAZ3, MRPS35, RPS14, PYCR1, HSPA9, CRAT, HGD, PPT2, MTERF1, MRPL22, ELOVL3, TFB2M, RPL27, KYAT3, MRPL37, AIMP1, RPL3, ATP5MC3, PSMD7, MRPS28, TOMM70, MRPL34, MMAA, SOD2, MRPL47, MRPL23, ALDH3A2, RPS20, CHD9, TBXAS1, HOGA1, MLYCD, CYP4A11, ETFDH, HDAC3, MRPS10, RPS12, SHMT1, CYP26B1, ACSM3, CHDH, MCEE, PSMA5, TGS1, CHCHD10, MTFMT, COA6, IDH3G, PSMD1, MRPL36, OLAH, HSD17B8, MRPL18, DIO3, MTIF2, LDHAL6B, DHRS9, ARG1, PSMA2, COX6A1, NDUFAF1, PPARGC1A, PTGES2, HSD17B12, TIMM10B, UQCRQ, ALDH6A1, ELOVL2, MRPL27, ASMT, ELOVL7, APIP, PSMD13, SQOR, NDUFB1, ACOT6, SLC27A3, ME2, DUOX1, RPL23, GCDH, ENOPH1, TIMM17B, COQ10A, PSMD3, PRXL2B, PSMD11, ACSL4, TOMM7, CTH, RPS5, AGMAT, PHGDH, PPM1K, PRKAB2, PDK3, UQCRB, RPL22, PAPSS2, TSTD1, NDUFAF6, PSMB6, RPL10, ACADVL, UCP2, TXN2, MRPL42, COX11, PCCB, TWNK, SDSL, RPL24, SIRT5, ACBD5, ACOX1, CRABP1, ACBD4, ACOT13, ALOX5, GFM1, RPL10A, HACD1, TFAM, RPS4X, RPL30, DAO, CMC2, MRPS21, PSME1, RARA, CRYM, ALOX5AP, RPL32, GSTZ1, SLC16A1, PSMD10, COXFA4, ALOX12B, BCAT2, NDUFA5, NDUFS3, LDHC, RIMKLA, AMACR, PSMB5, FASN, DMGDH, MRPL10, CYP1B1, MRPL2, PSMC3, TOMM22, NDUFA1, OTC, RXRG, HACD2, RPS10, MRPL32, DECR2, TIMM17A, ALDH1A3, MRPL57, PIPOX, MT-CO3, CHCHD4, ME1, NCOA6, COX16, RPS24, SDHB, RPS15A, ALDH8A1, CPT2, COX20, MRPL55, ACSL3, CHCHD5, HACD4, ACACA, RPS4Y2, MDH2, ALDH1A1, ACAT1, MT-ND2, ALDH18A1, MEF2C, AZIN2, FAU, PSMD4, GAMT, RPLP1, POLG2, PDHA2, SDS, RPS8, PSME3, PSMD5, SUCLA2, MCCC2, MED1, GLUD1, MT-ND4, EEF1E1, MT-ND5, SLC27A2, SLC6A7, SAT1, MRPS31, FADS2, ASL, PAM16, GPT, RPS4Y1, NDUFA6, RPL13A, MRPL14, GCAT, UQCRH, PDK4, MRPL12, DHRS4, ATP5MF, LIPT2, GLS2, RPL19, COQ2, CRTC1, ACAD11, TOMM40, HSPD1, LIPT1, MT-ATP8, MRPL24, PSME2, COX7C, RPL7, CHCHD1, LDHD, RPS3, SERINC5, NDUFS1, EHHADH, NDUFA12, PSMF1, ATP5F1D, RPL5, PXMP2, SUOX, CDO1, DDO, CKB, NDUFAF4, OAT, CRTC2, CYCS, ECI2, MRPL15, GFM2, PSAT1, ALOX15B, RPS28, FAAH, ACSL6, SDHC, DARS1, RPL18, PSTK, RPL22L1, PSMB1, ATP5MC1, NDUFB7, AHCY, HADH, TOMM20, CYC1, HELZ2, DPEP1, NUDT7, ECSIT, TECRL, SAMM50, MT-ND3, LARS1, PTCD3, RPL17, MRPS18B, ELOVL4, GSR, PPT1, SLC25A27, RPL39, MEF2D, NNT, BBOX1, IDH3B, DNAJC19, NCOR1, TPH1, RPL35, MRPS24, TMLHE, INMT, AFMID, MT-ND6, FOLH1, ALOX15, TPH2, IDH3A, COX14, FAH, MRPL39, CREBBP, MRPS12, CYP1A1, CBR1, MRPL28, RPS18, SECISBP2, PSMB11, ACSL1, GRPEL2, NDUFB8, OAZ2, AUH, RPS23, ACADL, DECR1, RDH16, NDUFAF5, PHYKPL, COX6B1, PTGIS, ETHE1, RPL36A, SUCLG1, PON3, ACOT2, CYP4F3, SCP2, ACOX2, SERINC1, AMD1, MAPKAPK2, COX4I1, ASPA, ACOX3, COX8A, PAOX, ASRGL1, MORC2, PDP1, RIDA, LDHB, RXRA, FADS1, DIO2, PTGR2, SCLY, NDUFAF2, RPL3L, SLC7A5, TPO, RPL13, HAO2, SRR, ALDH4A1, MRPS26, SLC6A8, AWAT1, COX5A, AGXT2, RPL6, RPS2, SLC36A4, PPARGC1B, SLC25A21, PYCR3, ACSM6, SCO2, RPL26, TIMM21, ATP5PO, SLC22A5, FTCD, MRPS17, NNMT, NDUFV3, SLC25A14, PSMD9, HPGDS, NDUFB9, HPGD, ESRRA, NDUFB2, AMDHD1, RDH11, PCCA, AKR1C3, BSG, TBL1XR1, NDUFA3, MRPL40, PRKAG2, CPT1B, ME3, MRPL35, MT-ATP6, MRPS23, RPS21, MRPL46, ALOXE3, BCAT1, ACSL5, RPL11, BCKDK, ETFA, MCCC1, MRPL54, NDUFS8, SLC3A2, CYP4F11, NCOA2, SLC25A17, QDPR, TOMM5, GRPEL1, NDUFA7, RPL14, SLC16A8, PSMA3, ALDH9A1, DBH, NDUFS7, MRPL53, CYP2U1, CRABP2, RPS27L, CARNMT1, HSCB, MRPL45, GCSH, MRPL51, CS, MTX2, NRF1, ABCC1, PERM1, NDUFA9, MRPL9, COA4, TACO1, MRPS14, UQCRFS1, CAMK4, RXRB, TIMM22, COX19, TRAP1, NAGS, PPRC1, CKMT1A, MT-CO1, LDHA, TBL1X, MPST, NDUFA10, GPX2, KYAT1, DLST, ACOT1, ACMSD, GADL1, HAGH, MID1IP1, ADI1, SEM1, RPL28, ATP5PB, GADD45GIP1, GLUD2, HYKK, SERINC3, NDUFAB1, MRPL19, EPRS1, NDUFS5, LTC4S, CYP2C8, ODC1, NDUFB11, PPARA, IARS1, ADH4, LDHAL6A, SLC6A11, LTA4H, AASS, MRPS5, RPS27A, MRPL50, CHCHD7, PNMT, ATP5ME, DLAT, RPS15, HADHB, COX6C, SARDH, RPLP2, SLC25A12, CYP26C1, PON1, RPS9, ACADSB, ECI1, SLC44A1, RPS16, CHCHD2, HNMT, GGT1, RARG, CYP4B1, NDUFS6, RPS6, MT-ND1, PDHB, CMC4, BHMT, ACOT11, MRPL49, NDUFS2, ATP5MG, MRPS33, HCFC1, MRPS34, SRM, GPX4, UQCRC2, MRPL38, PSMC6, TXNRD1, DBT, PSMD8, RPL36AL, TST, UQCRC1, HDC, MRPS18C, ACSBG2, MRPL16, MRPS11, RPL4, GLS, DHTKD1, BCKDHB, SLC5A5, BCKDHA, RPS3A, DIO1, DMAC2L, HAL, MTRF1L, SERINC4, ARG2, RPL26L1, ACSF2, PON2, SMARCD3, RARB, PSME4, THEM4, RPL36, SLC6A12, TIMM8A, MT-CO2, CPT1A, DLD, CKM, CREB1, RPL15, RPS25, TFB1M, MRPS7, RPL31, MRPL4, BCS1L, DCT, NDUFAF7, MAT1A, ACAD9, HIBCH, RPL41, PMPCA, MRPS25, MRPL33, CYP4F8, SDR16C5, HACD3, PSMA7, NDUFC2, VDAC1, HTD2, NDUFV1, SLC25A1, SDHA, PDK2, TECR, NUBPL, RPL34, PRODH2, ACOT9, TIMM44, CYP26A1, DBI, PDHX, PDK1, PSMB9, ADO, PSMD2, NDUFB4, GPT2, LRPPRC, MTIF3, NQO1, TIMM23, CYP4F22, SCD5, MRPL3, MRPL44, MRPL17, MTX1, UCP3, NMRAL1, RPL27A, ACOT4, COQ10B, PITRM1, PSMB10, MRRF, TIMM10, GPX1, GLUL, MECR, PSPH, SIRT3, PSMB7, CGA, RPS29, CARM1, PSMB8, PSMA8, RDH13, ADH1A, PSMB4, ACOT12, COX5B, SLC16A3, CALM1, CKMT2, IYD, ACSF3, PSMA1, RDH5, ACAA1, ADH1C, KYNU, ERAL1, ELOVL1, RPL37A, NDUFA13, PECR, ACAD8, LIAS, NDUFS4, CPS1, RPL18A, ATP5F1B, ACOXL, PMPCB, RPL29, ATP5PD, UBA52, TAT, GABPB1, MRPS27, GRHPR, KGD4, AURKAIP1, EPHX2, ASPNAT, UCP1, ATP5F1E, KMO, KARS1, CBR4, FXN, MRPL30, IL4I1, MMUT, MRPS16, MRPL11, RPS13, CYP2J2, TYR, CARNS1, NDUFAF3, OGDH, GLO1, MRPL48, FAHD1, RPL12, AZIN1, NCOA1, AIMP2, SURF1, ACAA2, IVD, TH, SCO1, L2HGDH, CHCHD3, ASS1, MTAP, ATP5PF, D2HGDH, SSBP1, PTGS2, TOMM6, EEFSEC, RPL23A, NDUFB10, PDPR, HSD17B10, UQCR10, CYP1A2, PSMC2, PSMB3, COX7B, ACO2, PSMC1, ACADM, MPC1, MRPS15, HAO1, RPS11, GLDC, AMT, NR1D1, ACOT8, PSMC5, IDH2, DUOX2, GOT1, PCTP, ACSS2, HIBADH, MRPL1, COX17, IDO1, MRPS18A, SMOX, CYP2C19, RPS19, MRPL20, CRTC3, TSHB, RPS26, DPEP3, POLRMT, ELOVL5, UROC1, GGT5, RPS17, RPL9, GOT2, MRPS9, HAAO, RPS7, ATP5F1C, FAAH2, TMEM126B, RPL7A, HSD17B4, FH, NAALAD2, COX7A2L, HPD, TIMM9, RPS27, MRPS2, SMS, GABPA, SLC25A13, GFER, RPL8, MRPL43, NDUFV2, ASPG, MRPS6, SUCLG2, NDUFB3, MRPL41, MTRR, PSMD12, CYP8B1, PSMA4, PTGES, ATP5F1A, RDH10, NDUFA2, NDUFA11, MRPL52, COX18, MRI1, PSMD14, PTGR1, PTGES3, ACAD10, ALAS1, SLC45A2, MRPL13, NDUFB6, RPL38, PHYH, RPL35A, SEPHS2, ALDH7A1, TIMM50, FABP5, TDO2, ECHS1, ACBD7, TUFM, PTGDS, MRPS30, SDHD, ATP5MC2, OAZ1, PSMB2, NDUFB5, AGXT, ADHFE1, SLC25A4, DDC, ACADS, ALDH1A2, PAPSS1, THEM5, ABCD1, ATF2, RPL37, PAH, MRPL58, UQCR11, CSAD, PRKAA2, ALOX12, SLC25A6, MT-CYB, ACOT7, RDH14, CYP4A22, ACBD6, OXA1L, PTGS1, TIMM13, RIMKLB, PDHA1, SERINC2, BHMT2, TIMMDC1, HSD17B3, MRPS22, RPL39L, TSFM, ACSBG1, PSMD6, RPL10L, ACLY, RPLP0, SIRT4, OCA2, PYCR2, ELOVL6, AADAT, NDUFA8, RPL21, SEPSECS, ASNS, NUDT19, SLC25A20, CBS, SLC25A2, PSMA6, GNMT, RPSA, TIMM8B, NDUFC1, THRSP, SLC25A15, PRODH, TYRP1, IDO2, MTR, SLC25A10, ETFB, CROT, PCBD1, MPC2, PLA2G4A, PPARD, DPEP2, DAP3, CYP4F2, AANAT, MCAT, CYP2C9, DHRS3, PDP2, HADHA
Column: 12864_2021_8126_MOESM2_ESM.xlsx-942GeneAllCommonPath-942Unique_Genes_belongs_to_commonPathsBrowningGenesBATLASandProFAT
Caption: and REACTOME pathway analyzer, which are integrated into the STRING computer tool (software) (https://string-db.org [**2**)  Additional file 2. REACTOME pathway analyses of the BATLAS (98 genes) and ProFAT (53 genes) Brown marker-genes. Excel working sheets (.xlsx) show the annotated proteins for the enriched pathways based on REACTOME database

Genes (175): ATP5ME, NDUFB11, MPC2, COX5A, SDHD, COX7C, CYCS, NDUFAF3, SUCLG1, COX11, SCO2, SDHA, COX6B1, NDUFS2, NDUFA12, D2HGDH, SLC25A14, NDUFAF5, MT-ND6, SUCLG2, PDP1, MT-ND1, PDHA2, ATP5PO, IDH2, COX6C, UQCR10, NDUFB10, PDK2, SCO1, NDUFB9, ATP5MF, LDHAL6B, DLAT, ATP5MC3, PDHX, NDUFA2, ATP5F1A, TACO1, IDH3B, RXRA, MT-ND2, UQCR11, TRAP1, NDUFAB1, MT-ATP8, ETFB, MPC1, TIMMDC1, NDUFS5, CS, NDUFB6, ECSIT, ATP5MC2, COQ10B, NDUFB5, FAHD1, COX14, NDUFS6, MT-ND4, SLC16A3, MT-CO1, GSTZ1, NDUFA10, UQCRC1, NDUFC1, UQCRH, NDUFS1, NDUFA3, NDUFA11, PDPR, HAGH, ME3, ATP5PF, SLC25A27, NDUFB8, UQCRFS1, CYC1, MT-CO3, NDUFB3, BSG, NDUFAF7, PDK3, MT-ND3, LDHA, ATP5MC1, OGDH, ATP5PD, FH, SURF1, LDHB, NDUFS8, ATP5MG, MT-CYB, ATP5F1E, SUCLA2, DMAC2L, ACAD9, COX8A, COQ10A, ME2, LDHC, UCP1, NDUFB7, PDK4, ADHFE1, LRPPRC, IDH3G, MT-ATP6, GLO1, COX7A2L, SLC16A1, TMEM126B, SLC16A8, L2HGDH, PDK1, UQCRB, NDUFAF6, ETFA, COX5B, PDHA1, PPARD, NDUFS4, NDUFB2, NDUFAF2, MDH2, COX20, DLST, MT-ND5, NDUFAF4, PDP2, ATP5PB, IDH3A, NDUFC2, NDUFV3, ME1, NDUFA8, ATP5F1C, COX7B, NDUFA13, MT-CO2, PDHB, COX18, ETFDH, COX4I1, NDUFA7, NDUFA1, NDUFS7, UCP2, COX19, COXFA4, UQCRC2, NUBPL, NDUFA9, NDUFB1, SDHC, SDHB, NNT, NDUFA6, UCP3, NDUFV2, NDUFV1, NDUFB4, COX16, UQCRQ, VDAC1, NDUFA5, ATP5F1B, DLD, COX6A1, LDHAL6A, ATP5F1D, NDUFS3, ACO2, NDUFAF1
Column: 12864_2021_8126_MOESM2_ESM.xlsx-TCA_RespiratoryElectrTr-TCA_cycle_and_respiratory_electron_transport

Genes (123): NDUFA11, DMAC2L, ATP5PO, NDUFA13, UQCRFS1, MT-CO1, ETFA, NDUFA9, ATP5F1D, COXFA4, NDUFB4, ATP5F1C, MT-ND6, NDUFA12, ATP5PB, COX6C, MT-ND4, COX11, ACAD9, CYC1, COX8A, SDHC, NDUFA6, NDUFAB1, NDUFC2, NDUFC1, ECSIT, SLC25A27, COX18, NDUFA5, TIMMDC1, UCP1, UQCRC1, ETFDH, MT-ND3, COX14, UQCR10, MT-CO3, UQCR11, ATP5F1A, ATP5MC1, NDUFAF6, TACO1, NDUFAF2, NDUFV2, NDUFB10, UCP2, MT-CYB, ATP5MC3, ATP5PD, COX7C, NDUFB6, SCO2, NDUFB5, COX16, NDUFB7, COX5A, MT-ND2, NDUFB3, ATP5MF, COX5B, SDHB, NDUFS2, NDUFA1, NDUFB8, SLC25A14, NDUFA2, ATP5F1E, NDUFAF1, NDUFS7, UQCRB, CYCS, NDUFAF5, NDUFS8, MT-ND5, NDUFA8, COQ10B, ATP5PF, SURF1, NDUFS4, NDUFB11, NDUFS1, NDUFV1, NDUFA10, NDUFB2, NDUFS3, NDUFA7, ATP5F1B, ATP5MC2, UQCRH, COX6A1, LRPPRC, ETFB, COX7A2L, ATP5ME, COX20, NDUFV3, NUBPL, COX4I1, UQCRQ, MT-ND1, ATP5MG, NDUFAF4, SDHD, NDUFA3, NDUFB9, TRAP1, TMEM126B, MT-ATP6, NDUFS6, NDUFB1, NDUFAF3, MT-CO2, SCO1, NDUFS5, SDHA, COX6B1, COX7B, COQ10A, UCP3, MT-ATP8, NDUFAF7, UQCRC2
Column: 12864_2021_8126_MOESM2_ESM.xlsx-resp_e_trsp_ATPsynt_HeatprodUCP-Respiratory_electron_transport_ATP_synthesis_by_chemiosmotic_coupling_and_heat_production_by_uncoupling_proteins

Genes (101): NDUFB9, NDUFS7, NDUFC2, COXFA4, NDUFB4, MT-ND6, NDUFV2, NDUFA11, NDUFA3, UQCR11, COX5B, NDUFS3, MT-ND4, COQ10A, NDUFS2, UQCRFS1, CYCS, NDUFAF7, NDUFB2, TMEM126B, NDUFA6, CYC1, COX4I1, NDUFC1, COQ10B, COX7C, UQCRQ, NDUFA12, COX6B1, SCO2, TACO1, NDUFB1, ETFDH, NDUFB7, COX6A1, NDUFA9, UQCRB, NUBPL, MT-ND5, UQCRH, NDUFB11, NDUFA1, NDUFV1, NDUFS6, MT-CO1, MT-CYB, NDUFAF3, COX11, MT-CO2, COX20, SURF1, NDUFS8, SDHA, SDHC, COX16, NDUFB3, UQCRC1, NDUFA5, MT-ND2, MT-ND1, NDUFA7, LRPPRC, MT-ND3, NDUFAB1, NDUFAF2, ECSIT, UQCR10, COX5A, COX7A2L, NDUFAF4, COX18, NDUFA10, NDUFB5, COX14, ETFB, MT-CO3, NDUFS4, SDHD, COX8A, TRAP1, NDUFB10, TIMMDC1, NDUFAF1, NDUFA13, UQCRC2, COX19, ETFA, COX7B, SDHB, NDUFB8, NDUFA8, NDUFS1, COX6C, NDUFAF5, ACAD9, NDUFAF6, NDUFB6, NDUFS5, NDUFA2, NDUFV3, SCO1
Column: 12864_2021_8126_MOESM2_ESM.xlsx-Respiratory_e_transp-Respiratory_electron_transport

Genes (55): GLO1, SDHC, IDH3A, DLD, D2HGDH, PDK2, PDHX, SUCLA2, IDH2, L2HGDH, PDK1, MPC2, DLST, IDH3B, NNT, LDHC, PDK3, SLC16A8, IDH3G, SLC16A1, PDPR, SDHB, PDHA1, PPARD, SUCLG2, PDHA2, SLC16A3, ME2, RXRA, ME3, LDHAL6A, PDK4, ME1, PDP2, PDHB, SDHD, GSTZ1, LDHAL6B, SDHA, CS, MPC1, ACO2, LDHB, MDH2, SUCLG1, HAGH, PDP1, VDAC1, FH, OGDH, BSG, FAHD1, LDHA, DLAT, ADHFE1
Column: 12864_2021_8126_MOESM2_ESM.xlsx-Pyruvate_andTCA-Pyruvate_metabolism_and_Citric_Acid_TCA_cycle

Genes (22): SUCLG1, NNT, IDH3B, ACO2, FAHD1, OGDH, ME3, SDHA, DLST, SDHB, ME2, CS, IDH3A, SDHD, SUCLG2, MDH2, SDHC, FH, DLD, IDH3G, IDH2, SUCLA2
Column: 12864_2021_8126_MOESM2_ESM.xlsx-TCA-Citric_acid_cycle_TCA_cycle

Genes (55): NDUFV3, TMEM126B, MT-ND4, NDUFA13, NDUFV1, NDUFS1, NDUFB2, NDUFB11, NDUFAF6, NDUFA12, NDUFS3, NDUFS6, NDUFB3, MT-ND1, NDUFC2, NDUFAF5, NDUFB5, ECSIT, TIMMDC1, NDUFB7, NDUFB8, ACAD9, NDUFAF2, NDUFA5, NDUFB1, NDUFA6, NDUFA8, NDUFS2, NDUFA3, NDUFAF4, NDUFAB1, NDUFA2, NDUFA9, NDUFAF1, NDUFA11, NDUFB9, NDUFS4, NDUFB6, MT-ND6, NDUFS8, NDUFS5, NDUFA1, NDUFA10, MT-ND5, NDUFAF3, NDUFAF7, MT-ND2, MT-ND3, NDUFA7, NDUFV2, NDUFB10, NUBPL, NDUFS7, NDUFC1, NDUFB4
Column: 12864_2021_8126_MOESM2_ESM.xlsx-Complex_I_biogenesis-Complex_I_biogenesis

Genes (37): ACOT2, THEM4, ACAD10, ACOT1, ACADM, HADHB, ACADVL, ACOT7, ACSM3, ACADS, NDUFAB1, ACOT9, MMAA, ACADL, ACAA2, MMUT, DECR1, MECR, HADH, DBI, ACBD7, PCCA, PCTP, MCAT, ECHS1, ECI1, ACSM6, ACBD6, MCEE, ACOT11, PCCB, HADHA, THEM5, ACOT12, ACOT13, ACSF2, ACAD11
Column: 12864_2021_8126_MOESM2_ESM.xlsx-MitoFattyacidbetaoxid-Mitochondrial_Fatty_Acid_Beta-Oxidation

Genes (176): PPT1, FAAH2, PCCA, ALOXE3, ECHS1, ECI1, HADHA, EHHADH, CPT2, SLC25A17, ACOX1, ACBD7, ACADS, CYP4F22, PTGR1, GGT1, DECR1, ACSL6, FADS1, ACLY, ELOVL5, CYP2J2, PTGES2, ALOX15, MAPKAPK2, ACBD5, NUDT19, ACAD11, ABCC1, HADH, CYP2U1, ACOT12, SLC27A2, PCCB, ACOX2, CYP2C9, SLC27A3, ALOX15B, NDUFAB1, ACSF2, HACD4, ELOVL3, CYP4A11, CYP8B1, HAO2, PTGS2, GPX1, THRSP, ACADVL, MLYCD, PON3, TECR, ELOVL4, ELOVL6, CYP4F8, MECR, HPGD, MMUT, MORC2, ACOX3, ACOT1, PTGS1, PLA2G4A, HACL1, ACSL4, FADS2, ACSBG2, HACD3, CPT1B, HTD2, FAAH, THEM5, CYP4F11, ACOT8, PTGDS, EPHX2, CYP4F3, HSD17B12, DBI, ELOVL1, PON1, ACSL3, PECR, CRAT, ACSL5, DPEP2, MCEE, PTGES, PRKAA2, TECRL, ACSF3, ACAA2, PTGES3, CYP4B1, THEM4, ALOX12, ALOX5, ACBD6, ACSBG1, ABCD1, CYP1A2, PTGR2, LTC4S, CYP4A22, ALOX5AP, ACOT11, MMAA, ACSM6, AKR1C3, AWAT1, ACBD4, PCTP, CPT1A, GGT5, PPARD, ACSM3, CROT, ACSL1, CYP1B1, PHYH, PTGIS, ACADM, ACOT2, ACOT4, GPX2, MCAT, ACOT7, NUDT7, CBR1, PRKAB2, DPEP3, ACOT6, FASN, HPGDS, SCP2, CYP2C8, ELOVL7, ALDH3A2, ELOVL2, ACADL, PPT2, HSD17B8, ACOT13, CBR4, ACACA, SLC25A20, CYP4F2, HACD2, HSD17B3, ACOXL, DECR2, LTA4H, CYP2C19, ALOX12B, OLAH, TBXAS1, HADHB, GPX4, PRKAG2, SCD5, ECI2, ACAD10, PON2, ACAA1, CYP1A1, SCD, AMACR, DPEP1, MID1IP1, PRXL2B, HACD1, HSD17B4, SLC25A1, SLC22A5, RXRA, ACOT9
Column: 12864_2021_8126_MOESM2_ESM.xlsx-Fatty_acid_metabolism-Fatty_acid_metabolism

Genes (64): TOMM5, LDHD, CHCHD10, TIMM23, SLC25A12, HSPD1, TOMM7, CHCHD3, COX19, IDH3G, TIMM8B, CMC4, HSPA9, SAMM50, MTX1, GFER, TIMM10B, TIMM17A, CS, CMC2, TIMM9, COX17, CHCHD5, PMPCB, ACO2, TOMM70, TOMM40, COQ2, DNAJC19, TOMM20, GRPEL1, CHCHD7, HSCB, CYC1, ATP5F1A, SLC25A4, VDAC1, ATP5MC1, FXN, PMPCA, TIMM8A, TIMM10, TIMM17B, PITRM1, GRPEL2, BCS1L, NDUFB8, TIMM21, TOMM22, SLC25A13, CHCHD4, OTC, CHCHD2, PAM16, SLC25A6, MTX2, TOMM6, TIMM13, COA6, TIMM44, TIMM22, ATP5F1B, TIMM50, COA4
Column: 12864_2021_8126_MOESM2_ESM.xlsx-Mitochondrial_protein_impor-Mitochondrial_protein_import

Genes (31): AGXT, PXMP2, DBT, DDO, DAO, DLD, PRODH2, BCKDHB, HAO1, PDHX, AGXT2, GRHPR, GLDC, LIPT2, NDUFAB1, DLST, PDHA1, ALDH4A1, PDHB, DHTKD1, LIPT1, GOT2, DLAT, OGDH, BCKDHA, GCSH, GNMT, LIAS, PDHA2, AMT, HOGA1
Column: 12864_2021_8126_MOESM2_ESM.xlsx-Glyoxylate_metab_glycinedegr-Glyoxylate_metabolism_and_glycine_degradation

Genes (11): ACADM, HADH, HADHA, ACADL, HADHB, MECR, ECHS1, ACADVL, ACSM6, ACSM3, ACADS
Column: 12864_2021_8126_MOESM2_ESM.xlsx-MitoBetaOxofSaturatedFattyac-mitochondrial_fatty_acid_beta-oxidation_of_saturated_fatty_acids

Genes (16): PDP1, DLAT, PDK4, PDPR, PDHB, RXRA, DLD, PDK3, PDHA1, GSTZ1, PDHX, PDK2, PDK1, PPARD, PDP2, PDHA2
Column: 12864_2021_8126_MOESM2_ESM.xlsx-PyruvateDehidrComplRegul-Regulation_of_pyruvate_dehydrogenase_PDH_complex

Genes (5): HADH, ECHS1, ACADS, HADHA, HADHB
Column: 12864_2021_8126_MOESM2_ESM.xlsx-HexanoylCoA_toButanoylCoA-Beta_oxidation_of_hexanoyl-CoA_to_butanoyl-CoA

Genes (6): MECR, ACADM, HADHB, HADH, HADHA, ECHS1
Column: 12864_2021_8126_MOESM2_ESM.xlsx-decanoyl-CoA_to_octanoyl-CoA-Beta_oxidation_of_decanoyl-CoA_to_octanoyl-CoA-CoA

Genes (43): PDK4, AKR1C3, ADH1A, DLAT, RXRG, ALDH1A1, DHRS4, CPT1B, RARG, RDH5, RDH11, RDH16, RXRB, RARB, DLD, CYP26A1, ADH4, RDH14, PDHB, ADH1C, CRABP1, PDHX, PDK1, CRABP2, SDR16C5, ALDH1A2, RDH13, ALDH8A1, RARA, PDHA1, PPARD, RDH10, CYP26B1, PDK2, CYP26C1, RXRA, CPT1A, DHRS3, PDK3, FABP5, DHRS9, PDHA2, ALDH1A3
Column: 12864_2021_8126_MOESM2_ESM.xlsx-Signaling_by_Retinoic_Acid-Signaling_by_Retinoic_Acid

Genes (54): ATP5F1B, ACSS2, HCFC1, SIRT5, PPARGC1A, SIRT4, MEF2D, NR1D1, CREBBP, POLRMT, CRTC1, HELZ2, SSBP1, TWNK, ATF2, ESRRA, NCOA2, IDH2, CRTC3, PPRC1, NRF1, GABPA, PPARA, GABPB1, PERM1, TFB2M, SMARCD3, MEF2C, NCOA6, CALM1, NCOR1, TBL1X, CYCS, TFAM, TBL1XR1, GLUD1, NCOA1, RXRA, CHD9, ALAS1, POLG2, TGS1, CRTC2, HDAC3, CREB1, CAMK4, SIRT3, PPARGC1B, GLUD2, CARM1, MED1, TFB1M, SOD2, MTERF1
Column: 12864_2021_8126_MOESM2_ESM.xlsx-TFmitoBiogenesis-Transcriptional_activation_of_mitochondrial_biogenesis

Genes (12): PIPOX, PHYKPL, DLST, DLD, AADAT, ALDH7A1, AASS, OGDH, HYKK, GCDH, CRYM, SLC25A21
Column: 12864_2021_8126_MOESM2_ESM.xlsx-Lysine_catabolism-Lysine_catabolism

Genes (14): RXRA, SLC25A20, ACACA, MID1IP1, PRKAA2, CPT1B, CPT1A, PPARD, CPT2, SLC22A5, PRKAB2, ACACB, THRSP, PRKAG2
Column: 12864_2021_8126_MOESM2_ESM.xlsx-Import_of_palmitoyl-CoAtoMit-Import_of_palmitoyl-CoA_into_the_mitochondrial_matrix

Genes (19): MCCC1, HIBADH, HIBCH, PPM1K, BCKDHB, BCAT2, BCAT1, DLD, ACAD8, IVD, HSD17B10, AUH, ACADSB, MCCC2, ACAT1, BCKDK, BCKDHA, DBT, ALDH6A1
Column: 12864_2021_8126_MOESM2_ESM.xlsx-BranchedChainaminoacCatab-Branched-chain_amino_acid_catabolism

Genes (367): IVD, RPLP0, SLC3A2, PXMP2, RPL13A, DBH, DBT, ARG1, GLDC, RPL27, RPL22L1, RPL28, MTAP, AMT, GCDH, PSMC4, RPS10, LIAS, SAT1, ASPA, ASMT, GADL1, RPS16, RPL24, SARDH, BBOX1, RPS4Y2, PSMD11, RPL36AL, CRYM, RPL26, PAPSS1, DDC, IDO2, PHGDH, DLAT, NAALAD2, PSAT1, PSMF1, RPL17, ASPNAT, PDHA2, DDO, PSMD12, HGD, PYCR3, ASS1, CHDH, SLC6A11, RPL27A, AGXT2, TPO, RPS15, PSMC6, BCAT2, DARS1, PSMD9, AIMP2, RPS24, PSMB8, UROC1, RPS2, SLC25A21, EPRS1, HAO1, RPS27A, SLC6A7, GLS2, SEPSECS, SLC7A5, GOT2, NAGS, DCT, PSMA2, SECISBP2, AMD1, HNMT, SERINC4, TPH2, GLUD2, INMT, GPT2, ADI1, ACAT1, GLUL, SLC36A4, PSMA4, TDO2, RPL34, GPT, TYRP1, AASS, RPL6, SUOX, DUOX1, RPS25, TYR, RPS29, ENOPH1, SQOR, RPL7A, AGMAT, DIO2, RPL10L, HOGA1, BHMT2, GRHPR, PDHX, PSMD6, AIMP1, DAO, RPS15A, RIMKLA, PCBD1, ASPG, ARG2, RPS5, MCCC2, ACAD8, SERINC2, RPL36, GLUD1, GSTZ1, RPS17, PSMD10, ACMSD, RPL5, KMO, PHYKPL, TH, SMOX, PSMC2, NNMT, SLC45A2, SDS, RPS6, RPS27, SDSL, PDHA1, PYCR2, PSMB6, KYAT3, BHMT, AANAT, BCKDHA, SMS, SLC44A1, FOLH1, PSMA5, PSME4, MCCC1, SEM1, EEF1E1, RPL35A, RPLP1, NDUFAB1, IARS1, PSMB7, RPL23, DIO3, RPL41, CKB, RPL10A, SRM, TST, SERINC5, RPS9, GNMT, RPL8, RPLP2, HYKK, DUOX2, HPD, RPL18, PSMD3, KYNU, PSMA8, RIMKLB, GSR, CARNS1, MPST, HAL, PSMB10, RPL37A, RPL32, RPL7, GOT1, PSMD2, QDPR, RPL15, PSMA7, OAZ2, CGA, RPL3, RPS18, BCKDHB, RPL12, PSMC5, RPL10, RPS3, PSMA6, PAH, ALDH4A1, DLST, DHTKD1, RPL18A, RPL9, RPL14, PSMD8, DMGDH, MRI1, PSME3, RPL3L, IDO1, RPS3A, PSMB2, SERINC3, ALDH7A1, PSTK, RPSA, CKMT2, CKM, UBA52, OAZ1, RPS8, PAOX, RARS1, CDO1, HSD17B10, GLS, AFMID, OTC, TAT, PSMD13, PSMA3, AZIN1, PSPH, SLC25A10, AHCY, DLD, GATM, SLC6A12, RPS4Y1, TXNRD1, PSME1, SHMT1, OAT, IYD, RPS21, PAPSS2, SCLY, PSME2, GCAT, BCAT1, RPS12, AGXT, ACADSB, SLC25A2, RPS20, BCKDK, GCSH, PSMB9, APIP, IL4I1, RPL26L1, GAMT, SLC5A5, AADAT, CARNMT1, RPL39L, FAH, PRODH2, PSMD5, OCA2, NMRAL1, ASL, OAZ3, TXN2, PSMB1, RPL35, PSMD4, PRODH, MTR, MAT1A, LIPT2, RPL22, MTRR, RPS7, RPL30, SLC25A13, AUH, PSMB11, PDHB, RPL21, DIO1, HIBADH, LIPT1, PIPOX, RPL4, RPL19, HIBCH, PYCR1, CSAD, ETHE1, RPS26, RPS13, RPS28, PSMD7, PSMC1, ALDH18A1, RPL29, SRR, HDC, RPS27L, PPM1K, LARS1, ASRGL1, SEPHS2, PNMT, FAU, KYAT1, RPL36A, RPL39, ODC1, PSMD14, CBS, RPL31, RPL23A, RPL38, RPS14, SERINC1, AMDHD1, CPS1, HAAO, SLC25A15, PSMB5, RIDA, SLC6A8, ALDH9A1, RPL37, PSMD1, TSTD1, ASNS, RPL11, RPS11, SLC25A12, NQO1, OGDH, RPS23, RPS4X, TPH1, TSHB, KARS1, CTH, RPS19, ALDH6A1, RPL13, PSMB4, TMLHE, FTCD, PSMB3, EEFSEC, ADO, PSMA1, CKMT1A, AZIN2, PSMC3
Column: 12864_2021_8126_MOESM2_ESM.xlsx-MetabolismofAminoAcidsderi-Metabolism_of_amino_acids_and_derivatives

Paper: PMC8665548 (part 1 of 6)
